Paper: PMC4498847
Gene lists read by software from the paper's tables and supplementary files (Rummagene). Names were converted to human gene symbols, whatever the organism studied; row order is not kept.

Column: ccr30003-0379.nxml--Gene
Caption: 58, with selected polymorphisms confirmed by direct analysis at the Mayo Clinic Laboratories. Results (Table**1**)  Selected Positive Cytochrome P450 (CYP) and ATP-binding cassette (ABC) Single Nucleotide Polymorphisms (SNP)ABCB124G>ACYP1A1CYP1A2CYP2C8CYP2C9CYP2C19-806C>TCYP2D6100C>T1661G>C4180G>C
Genes (7): CYP2D6 CYP2C9 CYP2C19 ABCB1 CYP1A1 CYP1A2 CYP2C8
